Paper: PMC5524796
Gene lists read by software from the paper's tables and supplementary files (Rummagene). Names were converted to human gene symbols, whatever the organism studied; row order is not kept.

Column: 41598_2017_5872_MOESM4_ESM.xls-Supplemental_Table_4_-_interact-mRNA_ID
Caption: repository; see Suppl. Tab. 3 for mapping status. The search for miRNA:mRNA interaction yielded **4**  Supplementary Table 4
Genes (126): SLC40A1, DDR2, BOC, PEAK1, CACNA1H, THSD4, SEMA6D, CACNA2D1, ADAMTS9, EREG, FMOD, TNFAIP6, OAS1, FOSL1, CFH, COL5A3, IGSF9B, PDE4D, FCAR, ST14, SLC7A11, NPHS1, MS4A1, SSTR1, NFASC, ANK2, WNK4, AMIGO2, EPGN, LRIG3, LGI2, SYT4, NID2, COXFA4L3, SLC22A23, PDGFRA, MPDZ, CA12, ITIH5, PLEKHG4, CRISPLD2, ATRNL1, SPTB, FRMD6, TPPP, IL33R, CASS4, PCSK5, DHRS9, SORCS2, ENPP2, KLK7, OBSL1, FRAS1, RGS16, SPRY4, NLGN2, VCAN, ABCA8, FCGR3B, ASTN1, CFTR, REEP1, JAM3, C14orf132, SLC7A2, ABI3BP, LIMCH1, JAG1, PALMD, SPARCL1, COL6A3, PDGFRB, TNF, ADH1B, PTPN13, CDON, CORO2B, CCL2, TTC28, BMP2, SEMA3D, SOX6, EGFL6, IRS1, GAREM1, ARHGAP44, ADAM33, AOX1, THBS1, PTGER3, RGS4, HAS2, KLK5, CCN2, GLI3, TPBG, ARC, IGFBP1, BICC1, MAOB, SSC5D, TNFRSF19, CD34, SVEP1, TMEM170B, HTRA3, CNTNAP1, FZD8, PRICKLE2, SERPINE1, WT1, RFX2, CARNS1, ALDH1A1, MAP1A, PTPRS, NFATC2, ALOX15, PCLO, MGP, CLMP, ARHGEF17, FBN1, MCC, ASAP3

Column: 41598_2017_5872_MOESM4_ESM.xls-Supplemental_Table_4_-_interact-mRNA_Symbol
Caption: repository; see Suppl. Tab. 3 for mapping status. The search for miRNA:mRNA interaction yielded **4**  Supplementary Table 4
Genes (125): CD34, CASS4, ALOX15, FOSL1, CCN2, ENPP2, MS4A1, SOX6, TTC28, VCAN, FMOD, NFASC, ANK2, ABI3BP, JAM3, THBS1, SORCS2, SSC5D, PEAK1, CNTNAP1, EREG, ALDH1A1, TPPP, LGI2, C14orf132, SSTR1, RGS16, TMEM170B, FZD8, IRS1, PCLO, AMIGO2, CACNA2D1, THSD4, WT1, SPTB, FRMD6, ARC, PDE4D, SEMA6D, WNK4, MAP1A, PALMD, MCC, RGS4, GLI3, KLK7, CFH, GAREM1, SPRY4, AOX1, SLC40A1, EGFL6, TNF, KLK5, CFTR, COL6A3, BICC1, ASAP3, REEP1, CACNA1H, HAS2, FCAR, CRISPLD2, HTRA3, SLC22A23, LIMCH1, IL33R, PTPRS, BMP2, PTPN13, NID2, CLMP, ADH1B, SVEP1, NFATC2, CA12, JAG1, OBSL1, PLEKHG4, TNFRSF19, LRIG3, BOC, SYT4, CDON, ASTN1, SLC7A11, MPDZ, IGSF9B, ITIH5, CARNS1, EPGN, MGP, COL5A3, ADAMTS9, ABCA8, ST14, NPHS1, IGFBP1, OAS1, PCSK5, PDGFRB, MAOB, PRICKLE2, ARHGAP44, NLGN2, SERPINE1, SLC7A2, SEMA3D, ATRNL1, DHRS9, PTGER3, FRAS1, CORO2B, FBN1, ARHGEF17, COXFA4L3, DDR2, CCL2, TPBG, RFX2, TNFAIP6, PDGFRA, SPARCL1, ADAM33

Column: 41598_2017_5872_MOESM2_ESM.xls-Supplemental_Table_2_-_mRNAs-Gene_Symbol
Caption: binomial model revealed differential abundance of 146 transcripts with p-value < 0.05 (Suppl. Tab. **2**)  Supplementary Table 2
Genes (144): SPTB, SLC40A1, SSTR1, JAM3, NID2, OBSL1, EREG, ADH1B, BMP2, ITIH5, MCC, DDR2, ADAM33, ILDR2, JAG1, TNF, ASTN1, FMOD, CCN2, CFH, PDE4D, DHRS9, GAREM1, AMIGO2, PDZRN4, COL5A3, CA12, TSPAN2, IGSF9B, CACNA2D1, KLK7, SPARCL1, FRAS1, CFTR, IL33R, TNFRSF19, PRICKLE2, CACNA1H, THSD4, CORO2B, RGS16, TNFAIP6, SPRY4, REEP1, TMEM170B, FOSL1, CILP, SERPINE1, MAP1A, FCGR3B, NEO1, PTGER3, FBN1, ATRNL1, SOX6, MGP, PDGFRB, SORCS2, HTRA3, NLGN2, MPDZ, PTPRS, SEMA6D, ARC, KLK5, LIMCH1, PLEKHG4, CDON, FRMD6, C14orf132, COXFA4L3, CD34, CLMP, NFASC, NMU, CASS4, OAS1, LSAMP, EGFL6, PDLIM3, ALOX15, SVEP1, PCSK5, PEAK1, SLC22A23, ARHGEF17, ST14, DYRK3, WT1, ANK2, SPON1, RFX2, PCLO, IRS1, ABCA8, PTPN13, AOX1, SYT4, CNTNAP1, BICC1, FZD8, EPGN, FCAR, LGI2, ABI3BP, LRIG3, SLC7A2, ASAP3, TPBG, MS4A1, SPINT2, ADAMTS1, HBB, SSC5D, CD248, PALMD, NPHS1, TNXB, CRISPLD2, TPPP, MAOB, WNK4, ENPP2, RGS4, CARNS1, ADAMTS9, BOC, ADAMTS16, TTC28, PIEZO2, HAS2, ALDH1A1, THBS1, ARHGAP44, GLI3, VCAN, SLC7A11, PDGFRA, IGFBP1, COL6A3, CPXM1, CCL2, NFATC2, SEMA3D
